Paper: PMC9178823
Source: Rummagene, which extracts columns of genes from supplementary tables. Genes are given as human symbols even where the study used another organism, and not in the table's order.

Column: 12885_2022_Article_9591.nxml--GENE2
Caption: on the seven m6A-related lncRNAs prognostic signature and the corresponding eighteen m6A regulators (Table **4**)  Seven m6A-related lncRNAs prognostic signature and the corresponding eighteen m6A regulatorsHNRNPCYTHDC1ZC3H13IGF2BP1ELAVL1METTL14YTHDC2RBM15
Genes (8): ZC3H13 IGF2BP1 METTL14 YTHDC1 ELAVL1 RBM15 HNRNPC YTHDC2
